Source: Rummagene, which extracts columns of genes from supplementary tables. Genes are given as human symbols even where the study used another organism, and not in the table's order.

Genes (685): RARS1, B4GALT5, ROBO3, TNS1, ZCCHC2, HLA-DMB, MPP2, KHK, HLA-F, HSD17B4, EFCAB13, HSPA1L, NVL, ROS1, KCTD13, BACH2, PPOX, MUSTN1, STK4, ZNF90, EXO5, NINJ1, SOBP, TXNDC12, CD22, CTSB, MORC2, NEK6, CRABP2, HLA-C, SPARC, ANKRD44, NDUFA3, ITPKB, AQR, SARS2, ESRP2, CDC5L, BORCS5, VARS2, KPNB1, NFATC3, SRPK1, IPPK, MPI, CNOT6L, ZKSCAN4, DRC9, CTC1, IRF2BPL, IL1RAP, GPR35, TRAPPC4, EML3, TPK1, USP45, LARP7, GET1, TOMM20, SCAMP2, ADAMTS5, GALNT6, GSTK1, PPP1R9A, TMPRSS11D, TNF, CUL2, CCHCR1, CEACAM19, KIF5A, GSTO2, TLR4, LAMA5, STARD10, KRTCAP3, PHC2, TTC16, QPCTL, LPIN1, LST1, BTN2A1, TMEM219, S1PR3, SMC1B, GTF3C3, C12orf56, ZBTB25, TMEM63A, FASN, DSTN, ATF6B, MOG, LSMEM1, CSTB, DHRS7B, KLRC2, GPR65, ENG, PGBD1, UCHL1, FGL2, SCYL3, UPP1, THBS3, OSBP2, QSOX1, GGT7, ARHGEF10, PYURF, HIP1, PTK2B, LRRC8B, SMIM3, CRTC3, FEZ2, B3GAT3, TRIP6, KDELR2, HLA-DQA1, TBX6, TTLL11, GPD1L, SARNP, DAB2IP, DEAF1, VPS53, PDHB, COX5A, ZNF506, MIPOL1, DGUOK, ATP23, MAPK3, TRIM33, HLA-DMA, INTS5, POM121, MTG2, GOLT1B, ZSCAN29, HS1BP3, FIBP, CENATAC, ZNF83, ZNF253, ANKRD24, GPATCH2L, CHCHD10, EPCIP, RPH3AL, POLR1G, RAB34, RSPO4, CHST5, TIMP2, SP110, UGGT1, NBAS, FHOD1, ARRB1, ARHGAP22, KANK1, POP5, RINT1, PTGDR, PARP2, B4GALNT3, TMEM50A, TMEM14B, P2RX5, PTN, AURKC, SYNJ2, ZNF26, DHX57, CDH23, TATDN2, DSCC1, TYW5, ZNF286A, PPFIA4, FAM174C, EPS15L1, ZNF274, PLAC8L1, HLA-DRB1, ZNF682, SEC31B, MYLK4, THAP3, ZDHHC18, LRWD1, NBEAL2, SETD4, GSN, PRICKLE1, PKIA, SKIC2, PSORS1C1, FCRL3, CPS1, VAV3, H4C4, HASPIN, F2RL2, PPM1G, CLTCL1, CDK13, IP6K3, H2BC15, HLA-B, PEBP1, POLR2L, PSMB8, FFAR1, HLA-DRB5, ZNF862, CARD9, USP42, SPTLC2, ZNF624, KLKB1, ART5, INO80E, FBXO25, CYP27C1, NOC4L, ZNF532, EDEM3, ANKRD50, MAPDA, POU5F1, MRE11, DEGS1, DCP2, ABCC1, TFPT, BIRC3, SNRPN, WASL, RNF5, SLC25A1, CNDP2, RBM45, RABAC1, H2BC5, SMIM12, BCHE, HPS5, TSC22D2, SLC37A4, SLC25A3, B3GNT2, DNAI7, PELO, NDFIP1, PARP9, HFE, KIF3C, SH2B3, PARL, PTBP2, ETAA1, ATG7, SLC23A3, PMM2, C1QTNF7, ZNF805, CD300C, IDI1, RWDD3, SGF29, COLEC12, DHRS7, RHBDL1, ATP1B3, TFPI, ALPK2, SP140, LENG8, C4A, TBC1D17, PPP1R11, DPEP3, RCCD1, WDR81, ZNF829, POLR1H, C2CD5, ULK3, ENPP1, JCAD, ATP6V1G2, WRN, C2CD2, MITD1, DGCR8, HLA-DPB1, U2AF1, VAMP1, CLEC1B, SLC9A5, CLCNKA, MAPK9, LGALS2, NIPSNAP1, IKBIP, FGF1, C5orf22, MEST, IER3, NELFE, NAGLU, FAAP24, ZFP57, TNK2, QTGAL, LRFN5, CNP, BCAT1, PCDHA10, TECPR2, AAMP, ASB3, ORC4, SEC14L1, TIAM2, CES1, H2AZ1, ALG1L2, SLC15A4, CLDND2, FAM234B, JUN, PDIA5, IL12RB2, CSTF3, SLC5A6, RPP25, UBAC2, RNF125, RNF24, AHNAK2, KIAA1586, OGFRL1, AFAP1L2, CCDC85C, SEC13, ZBED5, SAP25, WASF1, ERAP1, RAPGEF1, SERPINF2, TSGA10, HSD17B11, VTI1A, PLCL2, ZNF391, TMEM80, TSPAN2, ZKSCAN1, ANKH, IL17RA, COG1, KLHL20, EIF4B, TRMT61A, TMC2, GEMIN4, PSAP, CYP21A2, MTMR6, GRB14, P2RX4, TRAPPC1, TTC38, LARS1, IMPA2, VPS35, TGOLN2, ADAP1, ERP44, HLA-DRA, FUT8, SCGB3A2, FOSL2, SLC25A35, H3C6, ZSCAN16, MTHFS, WHR1, SNX18, ZMAT3, H2AC8, DGKD, ALDH2, MYL5, GOLGA3, CDK9, SH2B1, ZNF101, HSPA1B, FBLL1, CCDC68, RAB3IL1, HEATR3, SLC25A39, KIAA0825, DRD4, DKKL1, NUMA1, TSEN34, VDAC2, MICB, C4B, NRBP1, PI4KA, GRIK5, IL26, BAG6, RCN3, L2HGDH, GTF2F2, ENTPD5, HHEX, LY6G5B, MASTL, PROM2, PYROXD1, LCA5L, LACTB2, TCP11L1, PTDSS2, NSFL1C, MAT2A, DXO, CTH, CHRNA5, NKAPL, WEE1, PRKRA, STUM, PPT2, PSMD13, NDN, TRIM26, TMC4, TAF1C, EIF2S2, EGFL7, KLF12, NME8, CBX1, LIN7C, OSBPL2, MRAP2, HAUS1, CDK5RAP2, RGS14, TREM1, BOLA2, ADGRE2, CTSW, LAT, HIGD2A, FLOT1, NAA35, SMYD2, TYW1B, SUPT3H, LSM1, DCTD, FRY, TAP2, RIBC2, CCDC134, ERCC3, NPHP3, ERRFI1, SNURF, FAM47E-STBD1, ANKRD26, NSMAF, NPIPB9, SNX2, IVNS1ABP, ZNF500, TUBE1, VAV1, ZFP1, ZNF529, CUL7, KRTAP5-9, TDRKH, ASCC1, HERPUD1, PPARGC1A, HLA-DPA1, IPO9, H4C13, CDHR5, TRIM27, LOC728392, NAGA, FBXL13, SAMD8, AKR1C1, HLA-DOB, MPDZ, ACTA2, TIMM23, L3MBTL3, ILK, KRT10, PDCD5, NFYA, PCCB, NEIL2, CYP4V2, H1-3, CAPN10, SLC33A1, SPATA1, RBM27, TBKBP1, TAS2R30, CCDC57, CYP2D6, YWHAG, CABCOCO1, ITGA4, NFU1, PRPSAP2, LNX1, FAS, H3C2, NOP16, ARID1A, IDNK, LRRC8C, NAA25, CIAO1, ITGAE, ZKSCAN3, GTF2H4, CSK, MED10, MRPS23, CDK19, PXK, BPI, LIPT1, CENPC, USP30, NCR3, MAL, ZNF25, DMAC2, PINLYP, CPVL, PAPLN, CPSF2, WDR75, TANGO2, BSG, EPRS1, GPR162, MRPL30, SNX24, TRIM38, CHI3L1, METTL18, GOLM1, ENO1, EHMT2, PNISR, SMOX, SELENBP1, EPG5, GSTO1, BTN3A1, CTPS1, RNF152, CD2BP2, GCAT, IFT172, ROM1, PITPNA, CCDC181, TTC32, DLG1, CCDC50, HERPUD2, TTLL1, GRK3, USP3, C5AR2, CPA5, MPZL1, COX20, VCAN, ECE1, TPM3, PSORS1C2, TTC39C, GNG2, PIGN, ELL3, NPEPPS, SLC37A3, CALM2, PNKD, MTUS1, OTUD3, MRPL38, COLQ, ATRAID, TSG101, PNKP, TP53BP1, ARPP19, NIFK, TMBIM1, DNAJC18, PHF20L1, FASTKD1, MRPS33, CDKAL1, SH3D19, DNAH7, ROGDI, AGER, COX8A, CDRT15, INIP, NOTCH4, NFATC2IP, HLA-DQB1, PASK, EMILIN3, MRPL10, NCOA6, EIF3C, CEP41, LDB2, ECT2L, ADGRL4, TRERF1, PPM1K, IQGAP1, TYSND1, LDLRAP1, PACSIN2, EGFL8, BCO2, MAP1LC3A, ADAM15, XPO1, PKD2, BTN3A2, IFT122, UBE4A, AGAP4, HIF1AN, TSPO, CGREF1, CORO1A, HAND2, TAF1A, SLC25A21, PIGV, ZNF827, MRPL1, PPP1R12A, FAM111A, HAX1, NACAD, HUS1, HIPK2, SLC6A16, CSNK2B, CPA4, FDFT1, RBM28
Column: Table_4.xlsx-Sheet_1-Only_TWAS
Caption: Common genes  Click here for additional data file

Genes (973): NMRK2, SAMD4A, ZNF608, EGR3, VWA3A, GZMK, ATP6V0B, IGFBP7, IL15RA, ACACB, ZSWIM2, CROCC, FXR1, SELENOS, XAF1, ICOS, CFTR, ZBTB2, NAA60, ZNF777, OR5V1, C22orf31, GIP, HOPX, IFT22, IMMT, IFNG, NSMCE3, CD70, FAM50A, PCDH9, PSTPIP2, CST11, FRMPD1, PFAS, TMEM31, ACAD9, VKORC1, GPHN, CD96, RAB11FIP3, AGBL1, GATA3, ATP5F1D, ATP5ME, PRDM13, KRT8, TPGS2, CNTD1, PNMA8A, NICOL1, RFWD3, SEC24C, CST3, SH2D1A, GZMA, POLRMT, MDC1, LRRC27, CAMTA2, CP, EGLN3, EZHIP, TSPY1, STK25, VTCN1, CCL19, NETO2, SLC18B1, USP54, TRANK1, EGR4, HS3ST5, IL2RA, TTC23, FLG, CDH3, GALE, IFITM2, SUN3, PREB, UBAC1, ATP2A2, MAP4K2, SLC25A33, METTL13, VEGFA, F5, CCRL2, RALGDS, APPL1, ATAD3B, MRPS21, SRPRB, IL15, MYG1, TMEM170A, ACCS, CD40LG, NKD2, KAT5, CTNNBL1, NOP14, RILPL1, SMARCD2, SLC13A3, CENPL, CCN2, ENPP4, CD69, MYB, PMCH, EYS, ATPAF1, PRXL2B, ING5, IDH2, CIITA, PDCD11, BTLA, DOK3, GRIK2, RAD51, TMEM147, QSER1, SULT1C2, THBD, NRP1, RNF31, PSMB1, LIN7A, ENTHD1, RPS19BP1, PYHIN1, TANGO6, PLAAT4, CALCOCO2, CD247, CIAPIN1, SELENOO, MAST2, TKT, SSH2, DACT1, ADIG, ENDOG, ZNF366, TNFAIP6, NCDN, CHID1, DBR1, PAN2, TANGO2, ABCC5, SLC47A2, SLC12A1, RSAD2, MRPL40, NR2E1, CXCL9, STARD9, GBP5, KLRB1, EIF2B3, MAP2K2, PI3, F13A1, BGN, TMCO4, SLCO5A1, DYNLT2, BPHL, TENT5C, OR1I1, IHO1, MYOZ3, RFX1, VSIG10L, FOXN2, TMEM121B, N4BP2L1, CNTNAP3, C6orf136, VPS25, SLAMF1, ICAM4, RPUSD2, RGS6, ATG16L2, BLVRB, DDX18, SLC18A2, KIRREL3, TP53I3, GPR171, SIRPG, MGRN1, DTX3L, PLPPR4, GZMB, GMPR2, FRMD7, KCNK2, SLAIN1, WDR18, ORC1, HS6ST1, TXNDC9, LIN7B, NDUFAF3, LY75, WDR45, ZNF544, B2M, CENPW, COX4I1, L3MBTL2, MCM5, MEDAG, CXCL11, SLC36A1, SCN5A, KIAA1671, NR2C2AP, COL24A1, RBCK1, PLBD2, NLRX1, HERC2, NASP, STEAP4, UNC13B, UTP11, PTBP1, CDV3, PER3, DFFA, KLHDC7B, TAP1, DEXI, PGGT1B, EIF2B2, PDE7A, FAM124A, MMP7, DCAF7, ITGAD, IL36RN, ETFB, KITLG, KCNS1, IL18R1, COL27A1, TPCN1, UTF1, RUSF1, PER2, PRKCQ, CCL17, ADAD1, PPP4R1, MSANTD2, PRAME, CCDC87, EXTL3, VMP1, ARID5A, WDR91, NDUFB2, ATXN2, SLC12A6, RNF25, BUB3, SIRPB1, CLUL1, LAX1, GLIPR1L1, CHN1, HDHD5, ELAC2, TOR1AIP2, HCN1, ITM2A, EPM2A, CCL5, PHLDB3, SMPDL3A, DENND1C, LGALS3BP, RMI2, SLC6A14, SUSD1, CDADC1, KRTAP4-2, LAP3, HLA-DOA, AVEN, YIPF3, UBE2U, MAF1, XCL1, TTC27, C16orf95, VNN1, ANKEF1, SUV39H1, VWA5A, FN3KRP, SPIRE1, AKIP1, MAF, KCND1, ZNF577, POU4F3, LCK, DNASE1, CLTB, TRIB2, NDUFAB1, CLEC7A, PLIN1, VMO1, WDR73, NHLH2, RABGGTA, IL1R1, ZFP62, RMDN1, SOD3, ERICH1, COTL1, IMP3, CNRIP1, UROD, APOC1, HOXB2, UQCC4, ZFYVE28, FCRL2, CLEC3A, RANGAP1, SETDB1, SUMF2, SH2D2A, LRIT1, NYAP2, HACD1, RNF157, IAPP, GTSE1, PTPRCAP, NUDCD3, NNT, EDDM3B, FSTL4, ZNF212, PRF1, CCL20, DCAF12L2, FZD1, TUBG1, KIFBP, FRRS1L, MIA2, ENC1, BARX2, TGM5, RNASEH2C, ATG101, CCNA1, ARHGAP27, REXO4, KCNE3, NTAN1, CCDC78, UBE2E3, LAMTOR2, KANK2, MYO1E, BCAP31, SPRYD4, PI4KB, SUSD2, BAG3, FEN1, TMPRSS6, COPS9, MTFP1, IP6K1, KLK3, LMCD1, PRDM1, KDM2B, TXLNA, PDZD9, FGF2, LTAP1, SEMA4G, RELL2, CEACAM21, KBTBD3, PCGF2, MRPL48, ELAPOR1, NAXE, GBP4, LIMS2, SLC48A1, RBAK, ASXL2, TTI1, RGS10, TNFSF8, SLC51B, TBXAS1, TRMU, PET100, DBP, ARAP1, MCM3AP, CD3D, TLDC2, MFSD11, MORN3, KHDRBS2, CCN4, ZNF316, TUBB2A, STAT1, KRTAP8-1, FBLN7, SORCS3, LMTK2, TXNDC17, PDE8B, RNF135, CA9, NELL2, CD200, NT5C3A, RASA2, IFIT3, CD2, ACTRT2, DCAF5, NEU1, TUBGCP3, KHDC1, SDF2L1, TCTA, SLC1A4, CLIC5, STX18, C1S, MMACHC, DNASE2B, SLC7A6OS, MAP4K1, LRP12, KIF1C, SLITRK5, OSTM1, SLBP, BMERB1, SCRIB, KLHL23, SLC35B1, PRDX4, CCSAP, ANK3, LRRC36, TCP11L2, ZBED2, DCTPP1, BANK1, DLK1, IL2RB, MDH2, KIF6, NPAP1, LTB, ELK3, ATP9B, SPINT3, GCH1, DPYD, POU5F1B, USP11, POLR2I, CLIC3, HSD3B7, TMEM47, TRABD, ISG20, ZNF484, TFDP3, KATNAL1, AHCY, SCRN1, TESK2, RUNX2, BRPF3, XRCC1, ATP11A, NAA30, NHLH1, TRAT1, RFLNB, DOCK9, ARMC6, KNDC1, ETFA, MCM7, CYP2B6, DTNA, CBR3, AIM2, PLA2G3, ATP6V0E2, RPS6KA1, DUSP22, SLC9A8, HADHB, SWAP70, CTRB2, GNL3, ZFYVE21, NAGPA, RETREG2, LGSN, LRRC47, TMEM14C, CYLD, AGT, STX11, FARP2, AVPI1, ATAD3A, EBF1, TLR3, GIMAP7, IER5L, BNC2, ID1, STXBP6, NDUFB1, RUFY1, GBP3, USP7, PSMB9, CC2D2B, VPS37B, G6PC1, RARRES2, SDHB, WLS, CNTNAP1, ATP8B2, ZNF461, FAM53C, PAOX, PSG6, FCER1A, NCBP2AS2, UBE2Q1, PLN, C11orf42, CDK4, ITK, ZDHHC7, GIMAP2, BABAM1, SUZ12, TMSB4Y, BLMH, FAM186B, GPS2, GBP1, UAP1L1, EPOR, XK, ARFGAP2, ADAT1, CFAP206, P2RY10, TNFSF10, XPO7, ZNF414, CRYL1, IFIT2, EPSTI1, IFITM1, CD274, PPA1, CXCL13, YIF1A, CORT, BASP1, TGFBR3, CNIH3, DOCK5, CDCA7L, TIGIT, PTPRN2, HEYL, SOWAHA, HEMK1, LTA, NICN1, TRIM61, IL23R, IRF4, AGPAT5, SMAD7, RIPK3, KRTAP9-3, PPM1H, PDE4B, KCNJ3, SLC25A51, JAG1, DNASE2, FSCB, KLLN, HYAL3, OPCML, MAP2K1, DLG5, PMVK, LAPTM4B, ITGB2, SLC5A1, DUSP4, C1orf56, SLA2, STPG4, NKG7, BTBD9, SLC39A4, FYCO1, TFAP2B, IPO13, MPC2, IGFL2, INPP5A, KRT20, BCL2L11, CD5, IRF9, WDR13, LAMTOR1, DTYMK, AFAP1L1, TIMMDC1, SLC35D2, CNST, CPPED1, MATCAP2, TNFSF9, H2AJ, GRIN1, SPATA20, IVL, THRSP, ASB12, SCN1B, RETNLB, SERPING1, RPS6KL1, INTS4, SGSM3, COPS3, CXCL10, VCAM1, RUSC1, MRGPRF, ANAPC15, FBLIM1, MCM3, AP2A2, XKRX, DEPDC5, MCC, ASXL3, ACVR1B, NT5M, GALNT15, NDNF, BEX5, SDF4, ABHD17A, MYO1G, C1orf50, TPD52L1, SELP, OGDH, TRAF3IP3, IRF1, D2HGDH, ASRGL1, TOR2A, GNB1, HGD, GABRA2, MICALL1, TRAPPC12, RAB42, ABR, AP5B1, VAMP8, RPA1, NKAIN3, ABHD4, TAF11, CTSO, TRIM22, LURAP1, PGLYRP1, BACH1, MRPL17, CA2, USP22, MESP1, FBXO43, TP53INP2, RNF182, EIF4A3, TUBGCP5, MYLK2, TCEAL4, MAPK4, G6PD, EOLA2, AUTS2, SH3BGRL2, CLN6, SAT2, CFB, TPR, ABCB9, DNAJC30, NPRL2, ASPNAT, CD3E, HOXA5, RRAS2, NDUFV3, BRCC3, PDCD1LG2, ZNF606, PARP14, PLTP, EIF6, ZNF518A, HOXA13, MRPL24, FABP3, DSG2, PCDHB9, KLRD1, RETREG3, CDKN1B, LYSMD2, C20orf203, THEMIS2, AP2M1, KIAA0930, RORA, VSTM2A, ATP5PF, TPRN, PSMD7, KLF10, MARCKSL1, DLX2, CES3, ACTR10, TRPV4, ADCY3, ZNF232, PRKAR2B, LARS2, NDUFS6, FTSJ1, QKI, MAP1LC3C, CTLA4, MYL4, GLA, SLC12A9, PLEKHG4, ZNF281, THSD7B, PIPOX, MBD6, WRNIP1, RCVRN, COPRS, TMC6, ACTN1, DGAT1, FIS1, CCDC17, ACTR1B, AP4M1, CPN2, SSTR2, ZFYVE26, NKX2-5, PCDH19, USP29, NCAM1, GSTM5, CDC45, TOP3A, APLNR, TARS3, KAT2A, TAF1L, ZNF280C, TRAF1, OIP5, SAMD3, MEA1, EOLA1, CXCR3, LBR, ANKRD52, SERPINE2, FGF19, PLA2G15, GPX5, HAGHL, DEDD2, FARP1, BHLHE41, CDK2AP1, IL32, DOK5, ZNF93, TIMELESS, SPATA31E1, RIOK1, WDR37, RCN1, POLG, SLC39A12, BOLA3, PFDN5, TUSC3, HBZ, RIMS4, PPP1R16B, COQ10A, ZNF780A, SND1, P4HA1, SRD5A2, ACOX3, CCDC51, WSB1, AMPH, CRYM, ACOT8, REEP2, FCGR2A, LRRK2, PEX11A, TGIF1, CLCN7, TOR1B, TMEM45A, PYGB, NCOR2, KLRG2, MBIP, TLL2, AFG3L2, TARBP2, SYDE1, THBS2, CD3G, GPR15LG, PHLDA3, NOP10, EFNB3, ORMDL2, TNFSF13B, KLC1, CYB5R5, TXNL4B, TNFAIP3, NXPH3, TUBB3, BTG1, H2AX, HACL2, ALPG, LGI2, APOL3, TBC1D15, AGAP3, SERPINB9, MAPK13, PXYLP1, PCBP2, CRACR2A, ACTMAP, MTOR, CYP26A1, SYCP1, WFIKKN1, PARVG, BDP1, CD8A, GJC2, CUX2, TCEAL3, EGFR, PEX14, SLC35F2, IMP4, MATK, SLC10A7, ZNF732, PRPF19, AP2S1, HBB, LRRC75B, NAP1L5, ANO3, ZSWIM7, HEBP1, ITGA6, C15orf61, IL2, PGPEP1, TRIM32, FXN, NLRC3, GPRASP3, HTR2A, ATP5MC1, KIR2DL5A, SYNPO2, ZNF567, AMDHD1, OCEL1, SELL, APOL6, VAMP5, ACTRT3, TST, VASH1, SNUPN, CUTA, MRM2, KCNA3, TMEM107, RRP7A, UBE2G2, MRPS34, BCL11B, CSNK1G2, FKBP2, PIGL, FAHD1, IQCK, ADRB3, LAMP3, NUDT1, SCML2, DHX16
Column: Table_4.xlsx-Sheet_1-Only_DEGs
Caption: Common genes  Click here for additional data file

Genes (66): ZDHHC8, CLEC10A, ADCK1, CSRP1, CANT1, NFE2L3, TOMM40L, PTCH1, SEMA4D, PPIC, GPBAR1, ZNF165, TES, MCOLN2, CLEC16A, TBCCD1, SPNS1, SULT1A2, ETS1, OXA1L, CD27, FKBP15, LY86, CXCR6, ZSCAN23, PCMTD1, DDAH2, CYB5R1, SULT1A1, CD28, TCF19, YME1L1, BAG1, RETSAT, DTX4, LY6G5C, PHYH, BATF2, RTEL1, PRKD1, PVRIG, H1-0, EIF2B4, AKAP3, NOXRED1, EOMES, PRADC1, SIPA1L2, HLA-A, CCR7, DCBLD1, MICA, NBPF3, DSN1, CAPG, HLA-G, HADHA, ZBTB9, TUFM, P2RX7, PRKAB1, RNH1, ZNF324B, TM2D2, MCOLN1, A1BG
Column: Table_4.xlsx-Sheet_1-TWAS_AND_DEGs
Caption: Common genes  Click here for additional data file

Genes (750): SNURF, GGT7, PRKD1, GRIK5, LARS1, TMEM14B, NUMA1, P2RX7, CORO1A, QPCTL, PTDSS2, PDCD5, TTLL1, RNF24, MRPL30, PRADC1, CCR7, ITPKB, ATF6B, OGFRL1, EHMT2, BCO2, SMC1B, LY6G5C, SAP25, PPFIA4, GNG2, SARNP, KIAA1586, FKBP15, RAB3IL1, PSMD13, NCOA6, WRN, H1-3, PARP2, DGKD, KLF12, FAM234B, PLAC8L1, EOMES, ARHGAP22, SETD4, SLC37A3, CD22, GRK3, MAPDA, NFU1, SLC25A3, NOC4L, GEMIN4, L2HGDH, SNRPN, NINJ1, BOLA2, ZNF862, LSM1, ANKRD44, HFE, CEP41, SCYL3, CD28, KLRC2, POM121, PRPSAP2, NDN, VAV3, GSTK1, PTN, CCHCR1, TBC1D17, HIPK2, QSOX1, NSMAF, MPI, H2BC5, C2CD5, GPR35, AHNAK2, ZNF253, MOG, OTUD3, HLA-DPA1, IDNK, NEK6, WDR75, MITD1, CLCNKA, GPR65, ANKRD24, MICA, ZNF506, TSEN34, CDK19, CLTCL1, IDI1, TXNDC12, NFYA, IKBIP, BACH2, BTN2A1, TCP11L1, ZNF90, HS1BP3, NDUFA3, TOMM20, CENPC, NME8, EIF4B, MRPL1, THAP3, BTN3A2, KIF3C, ZKSCAN1, PKD2, PVRIG, TSC22D2, DNAJC18, NCR3, HERPUD1, LRWD1, CXCR6, DNAI7, ANKRD26, FEZ2, YWHAG, NFATC2IP, SLC25A1, DSTN, SNX18, EML3, RPH3AL, SARS2, FFAR1, EDEM3, B4GALT5, RNF5, ATP23, TATDN2, PDHB, TRIM33, EGFL7, TAF1C, GET1, ZSCAN29, TTC39C, AKR1C1, MASTL, CSRP1, WDR81, LAMA5, TREM1, LAT, ART5, COX8A, CRTC3, C2CD2, ESRP2, SMIM3, ADCK1, TCF19, BAG6, VDAC2, ZNF532, COX20, HAX1, GPATCH2L, VPS53, ZCCHC2, RBM45, PHYH, SEC14L1, C4A, KLHL20, THBS3, RCN3, PIGV, FBXO25, TGOLN2, TYW1B, NRBP1, TES, PNISR, KHK, PPM1K, TFPT, B4GALNT3, ERCC3, CDH23, ZKSCAN4, PINLYP, TAP2, EIF2B4, WASL, NSFL1C, C5orf22, CUL7, NAA25, SLC6A16, RHBDL1, AGAP4, BTN3A1, CYP27C1, LRRC8C, ACTA2, NEIL2, PAPLN, COG1, CDC5L, CYP4V2, HEATR3, SEMA4D, INTS5, CRABP2, CENATAC, IFT122, IL12RB2, C12orf56, NVL, ATG7, POP5, PPARGC1A, PNKP, EGFL8, ZSCAN23, BCAT1, CCDC68, S1PR3, MTUS1, HSPA1B, ZNF805, BAG1, PSMB8, CHI3L1, PITPNA, IPPK, ZDHHC18, SPARC, CPVL, TFPI, HHEX, OXA1L, HLA-DMB, LRFN5, FLOT1, ZFP1, ITGA4, HAUS1, MPZL1, MIPOL1, TBCCD1, ZNF324B, TRIM27, FRY, PYURF, TRMT61A, KDELR2, VTI1A, EFCAB13, FBLL1, MPDZ, FAS, EMILIN3, ENG, TSGA10, ULK3, CPSF2, SULT1A2, BCHE, HLA-DQB1, KCTD13, EXO5, PEBP1, KIF5A, NIPSNAP1, ZNF500, TIMM23, TTC38, IER3, HLA-DQA1, PHF20L1, TSPAN2, ADAP1, CTSW, TAS2R30, IVNS1ABP, MUSTN1, MYLK4, H4C4, CTH, HIP1, MTG2, RCCD1, SKIC2, CLEC1B, MCOLN1, C5AR2, DPEP3, LSMEM1, ARPP19, LARP7, IRF2BPL, SLC25A35, TDRKH, FGL2, POLR2L, CIAO1, TRAPPC1, CCDC50, AKAP3, JUN, SLC33A1, H3C6, NPHP3, SPATA1, CDKAL1, FAM47E-STBD1, DHRS7, RIBC2, PIGN, EPCIP, ZDHHC8, H3C2, AQR, LOC728392, SNX24, SLC5A6, SMIM12, UBAC2, BORCS5, TAF1A, DDAH2, RAPGEF1, LPIN1, SLC25A21, LDB2, CSTB, RWDD3, KLKB1, ZNF26, GOLT1B, GTF3C3, CDK13, FCRL3, USP42, CCDC85C, P2RX5, DHRS7B, USP3, SMYD2, DGCR8, CTPS1, COX5A, TMC2, C4B, NBEAL2, CPA4, GCAT, CGREF1, RNF125, BPI, LCA5L, TTLL11, SIPA1L2, FIBP, ARID1A, ERRFI1, BATF2, MRE11, CSTF3, COLQ, HLA-DRB5, TNF, ARHGEF10, PTK2B, RNF152, PSORS1C2, TNS1, CANT1, DCBLD1, GSTO2, CARD9, FHOD1, DKKL1, TMBIM1, TP53BP1, QTGAL, ERP44, PSORS1C1, PASK, IQGAP1, SPNS1, ECT2L, HSD17B4, KPNB1, GOLM1, GSN, ANKRD50, CYP21A2, CNDP2, ENPP1, CYP2D6, TYSND1, SELENBP1, PELO, IP6K3, ZNF529, TSPO, ROBO3, LACTB2, NOTCH4, SCAMP2, ETS1, CCDC57, CPA5, FUT8, BSG, SAMD8, PMM2, UCHL1, PSAP, RSPO4, HSPA1L, PTBP2, ZFP57, ADAMTS5, MRAP2, HLA-DRB1, CBX1, NELFE, HAND2, WEE1, DCP2, CHST5, KRT10, ILK, ATP1B3, AGER, ALG1L2, ADGRL4, PYROXD1, ZBED5, ROS1, ROGDI, TLR4, MTHFS, ADGRE2, OSBP2, POU5F1, PGBD1, RAB34, PTCH1, NFE2L3, LGALS2, TSG101, MAT2A, LENG8, STK4, EPRS1, GTF2F2, TMEM50A, NBAS, CAPG, HLA-C, ALDH2, EIF3C, PCMTD1, ZNF274, DEGS1, SMOX, MAPK9, P2RX4, F2RL2, INIP, UPP1, SYNJ2, NBPF3, SULT1A1, MTMR6, MPP2, DGUOK, NKAPL, SLC15A4, CUL2, ZNF83, H4C13, AURKC, ZBTB25, AFAP1L2, ZNF165, ZNF624, NPIPB9, TMEM80, CHCHD10, HLA-DPB1, CAPN10, USP30, RABAC1, DEAF1, CTSB, ANKH, PPP1R12A, VAV1, DHX57, DNAH7, IMPA2, HIGD2A, STARD10, PACSIN2, CDHR5, NPEPPS, UBE4A, CD27, GPR162, ENO1, PTGDR, RINT1, POLR1G, SLC23A3, ZNF829, ORC4, MYL5, RGS14, WASF1, CNP, EPG5, NOP16, MAPK3, NAGA, A1BG, SNX2, LY86, CCDC134, DAB2IP, SP110, GRB14, L3MBTL3, SGF29, TRIM38, FAAP24, CSNK2B, SEC31B, PROM2, ZNF827, SOBP, CD300C, CD2BP2, LIN7C, ZNF101, BIRC3, TOMM40L, NAA35, PRKRA, CYB5R1, HASPIN, TBX6, EIF2S2, IL1RAP, PARP9, TTC32, VARS2, POLR1H, PRKAB1, MORC2, ZNF25, MRPS23, STUM, PCDHA10, JCAD, C1QTNF7, PRICKLE1, GPD1L, HADHA, FBXL13, HLA-G, CES1, TTC16, NIFK, NOXRED1, SEC13, WHR1, TUBE1, HLA-DMA, FOSL2, KANK1, TNK2, SRPK1, IPO9, LY6G5B, SUPT3H, TIMP2, HSD17B11, LST1, MRPS33, ASB3, TUFM, DXO, FAM174C, GALNT6, DLG1, TPK1, COLEC12, PPIC, GOLGA3, INO80E, GTF2H4, EPS15L1, TMPRSS11D, MICB, PPOX, TRIP6, MRPL38, HLA-DRA, CLEC16A, TMC4, CDK5RAP2, SH2B3, ZKSCAN3, NDFIP1, HERPUD2, MEST, H2AC8, SP140, PKIA, MED10, USP45, H1-0, SLC25A39, FASN, CDRT15, ZNF391, ATP6V1G2, ELL3, ARRB1, VCAN, B3GNT2, IL26, HIF1AN, PPP1R9A, HPS5, FAM111A, SLC9A5, KRTAP5-9, TECPR2, H2BC15, TBKBP1, SCGB3A2, FDFT1, LNX1, NAGLU, HLA-A, SPTLC2, MRPL10, ENTPD5, ZNF286A, SERPINF2, LDLRAP1, TRIM26, RTEL1, TIAM2, CABCOCO1, CLDND2, KIAA0825, METTL18, LRRC8B, ZMAT3, PXK, PHC2, NACAD, VPS35, ASCC1, ADAM15, SH3D19, VAMP1, CEACAM19, PI4KA, HLA-B, DSCC1, DCTD, MAL, CHRNA5, CPS1, YME1L1, UGGT1, ITGAE, ZBTB9, MCOLN2, H2AZ1, ZNF682, TYW5, U2AF1, RBM27, ATRAID, PCCB, ERAP1, ETAA1, DSN1, CLEC10A, PNKD, GPBAR1, XPO1, RPP25, TM2D2, TMEM63A, SH2B1, HLA-F, PLCL2, SLC37A4, RBM28, B3GAT3, PPM1G, TPM3, CSK, TMEM219, ALPK2, PPP1R11, DTX4, DRD4, TANGO2, AAMP, RARS1, CNOT6L, KRTCAP3, IL17RA, DMAC2, HUS1, FASTKD1, PDIA5, TRERF1, CALM2, TRAPPC4, LIPT1, HLA-DOB, ABCC1, ROM1, OSBPL2, ZSCAN16, CTC1, CDK9, RNH1, IFT172, PARL, FGF1, NFATC3, DRC9, RETSAT, CCDC181, PPT2, MAP1LC3A, GSTO1
Column: Table_1.xlsx-Sheet1-ECE1
Caption: The names of the repository/repositories and accession number(s) can be found in the article/ **Supplementary Material**  TWAS result of AS  Click here for additional data file

Genes (9): CXCR6, DDAH2, TCF19, MICA, EOMES, RETSAT, RTEL1, DSN1, PPIC
Column: fimmu-13-814303.nxml--Gene
Caption: 10 genes commonly shared by the TWAS, and mRNA expression analysis are shown in **Table 3**  The common genes identified by both TWAS and microarray expression dataRETSATEOMESCXCR6PPICTCF19MICADDAH2C6orf48DSN1RTEL1

Paper: PMC9128383
